Source: Rummagene, which extracts columns of genes from supplementary tables. Genes are given as human symbols even where the study used another organism, and not in the table's order.

Genes (46): ACOT2 AKR1B1 AKR1C3 ALDH1A1 ALOX5 ARL6IP1 ATP6AP1 CD53 CES1 CHMP5 CITED2 DECR1 DNAJA1 DOK2 EIF4A2 EVI2B EVL FABP4 FN1 GPX3 GSN GYPC HLA-DMB HLA-DQA1 HPGD INHBA JAML LAMP2 LGALS3BP MDH1 OAS1 PDLIM1 PHLDA3 PLAAT3 PLBD1 PPARG PPIC RMDN3 SCPEP1 SERPING1 SNX10 SNX2 STOM TREM1 TXNIP UBE2L6
Column: 12931_2024_2790_MOESM4_ESM.xlsx-Table_E1-Unnamed_6

Genes (434): ACP5 ACSL1 ADISSP ADM AGRP AKIRIN2 AKR1A1 AKR1C2 AKR7A2 ALKBH7 ANXA1 APOC1 APOC2 APOE AQP3 ARF1 ARL6IP1 ARL6IP4 ARPC1A ARPC1B ARPC4 ARPP19 ASAH1 ATF3 ATP2B1 ATP5F1A ATP5F1D ATP5MC2 ATP6V0B ATP6V0D1 B2M BCL2A1 BLOC1S2 BRD2 BST2 BTG2 BTG3 C1QC C1orf162 CA2 CALM2 CAP1 CCDC85B CCL18 CCL20 CCL23 CCL3 CCL3L1 CCL4 CCL4L2 CCND3 CCNI CCNL1 CD163 CD164 CD274 CD53 CD55 CD68 CD74 CD81 CD83 CDC42 CDKN1A CES1 CIRBP CKS2 CLK1 CLTA COXFA4L3 CREG1 CST3 CTSA CTSC CTSL CUTA CXCL2 CXCL3 CXCL5 CXCL8 CYB5A CYBA CYCS CYP27A1 CYRIA CYTIP DDIT3 DHRS4L2 DNAJA1 DNAJB1 DNAJB4 DOK2 DPH3 DPP7 DUSP1 DUSP2 EBNA1BP2 EEF1A1 EEF1B2 EEF1D EEF2 EGR1 EIF1AY EIF1B EIF3F EIF3G EIF3H EIF3K EIF3L EIF4A1 EIF4A3 ENPP4 EVI2B EVL FABP3 FABP4 FABP5 FAM174C FAU FBP1 FCER1G FCGR2A FCGR3A FCGRT FDX1 FGR FIBP FIS1 FKBP8 FLNA FNIP1 FOSB FTH1 FUOM G0S2 GADD45B GBP1 GDF15 GLUL GNAS GPNMB GPX4 GRINA GRN GSN GTF3A H3-3A H3-3B HBB HDDC2 HLA-A HLA-DQA2 HLA-DRA HMGB2 HNMT HNRNPA1 HP HSPA1A HSPA1B HSPA5 HSPE1 ID2 ID3 IER2 IFI27 IFI30 IFI35 IFI6 IFIT1 IFNGR1 IMPDH1 INHBA IRF1 IRF8 ISG15 ITGB1BP1 ITGB2 JAML JTB JUN JUNB KLF4 KYNU LAMP1 LAMP2 LAMTOR1 LAMTOR4 LAPTM4A LAT2 LEPROT LGALS3BP LGALS9 LGMN LPL LST1 LY6E LYZ MAFB MAP3K8 MAPRE1 MARCO MCEMP1 MCRIP1 MCRIP2 MDH1 MLF2 MRPL23 MS4A4A MS4A7 MSR1 MT-ATP6 MT-CO2 MT-CYB MT-ND1 MT-ND2 MT-ND3 MT1G MT2A MYL12A NAMPT NCF1 NDUFA11 NDUFB11 NFE2L2 NFKBIA NFKBIZ NINJ1 NMB NOP10 NOP53 NSA2 NUPR1 OASL OLR1 OSCAR OSER1 P2RX4 PAIP2 PDCD6 PDE4DIP PDIA3 PEPD PGK1 PGLS PHLDA1 PHLDA2 PHPT1 PILRA PKM PLAUR PLEK PLIN2 PLK2 PLSCR1 PMP22 PNPLA6 POLR1D POLR2L POMP PPP1CA PPP1R15A PRELID1 PROCR PRSS21 PSMB8 PTGER4 PTMS PTPMT1 PTPN6 PYCARD RAB11A RAB13 RAB5IF RACK1 RDH11 RGS19 RHOB RIPK2 RND3 RNF114 RNF13 RPL10 RPL10A RPL11 RPL12 RPL13 RPL13A RPL14 RPL15 RPL17 RPL18 RPL18A RPL19 RPL21 RPL22 RPL23 RPL23A RPL24 RPL26 RPL27 RPL27A RPL28 RPL29 RPL3 RPL30 RPL32 RPL34 RPL35 RPL35A RPL36A RPL37 RPL37A RPL38 RPL39 RPL4 RPL41 RPL5 RPL6 RPL7A RPL8 RPLP0 RPLP1 RPLP2 RPS10 RPS11 RPS12 RPS15 RPS15A RPS16 RPS17 RPS19 RPS20 RPS21 RPS23 RPS24 RPS25 RPS26 RPS27 RPS27A RPS28 RPS3 RPS4X RPS4Y1 RPS5 RPS6 RPS6KA1 RPS7 RPS8 RPS9 RPSA RSRC2 RSRP1 RTN3 S100A4 S100A9 S1PR4 SAMHD1 SAP18 SARAF SAT1 SDC2 SDCBP SELENOH SELENOK SELENOS SERPING1 SERTAD1 SFTPC SIVA1 SLC25A11 SLC25A3 SLC25A5 SLC25A6 SLC7A7 SMDT1 SNX10 SNX17 SNX2 SOAT1 SOCS1 SOD2 SPARC SPINT2 SPNS1 SRGN SRI SSBP3 STING1 STMN1 STOM STX12 SUMO1 TAGAP TBC1D10C TCIRG1 TECR TFRC TKT TMBIM6 TMC6 TMEM219 TMEM50A TMEM91 TNF TNFAIP3 TNFAIP6 TPM4 TPT1 TREM2 TRIR TRPV2 TSC22D1 TSPAN15 TSPO TUBB TUBB2A TUFM TWF2 TXN UBA52 UBC UBXN1 UPP1 VIM VMO1 VPS29 VSIG4 WSB1 YIF1A ZC3H12A ZFAND5 ZFP36 ZNF267 ZNHIT1
Column: 12931_2024_2790_MOESM4_ESM.xlsx-3-Unnamed_1

Genes (27): AKR1C3 ALDH1A1 CD14 CD163 CD63 CD68 CD86 CDKN1A CES1 CITED2 EVL FABP4 FCGR1A FCGR3A FN1 HLA-DQA1 INHBA ITGB2 LGALS3 LGALS3BP MARCO MRC1 MSR1 PDLIM1 PPARG SERPING1 TREM1
Column: 12931_2024_2790_MOESM4_ESM.xlsx-4-Unnamed_1

Paper: PMC11032609
